Paper: PMC10203472
Source: Rummagene, which extracts columns of genes from supplementary tables. Genes are given as human symbols even where the study used another organism, and not in the table's order.

Column: Table_1.xlsx-Sheet2-Unnamed_1
Caption: molecular markers mentioned in previous studies (17–20). The detailed molecular markers are provided in **Table S1**  Click here for additional data file
Genes (556): TMEM45A, CXCR1, IL33R, IL12B, HLA-DMB, TGFB1I1, ACKR3, BMP7, IL36B, TNFSF12, IFIT1, TLR2, NECTIN3, ADORA2B, VSIR, CCL8, IL19, PRF1, PIM1, IDO1, TPO, IFNA2, XCL2, ZFP36, IL26, CSF1, ISG20, BMPER, HFE, IL18, CD244, CCL24, CXCL16, HDLBP, HLA-G, IFNW1, TNFRSF14, B4GALNT2, CCL4L1, IL12RB1, IL16, XPNPEP1, IFNA17, TNFRSF18, CSF1R, TNFSF14, IDO2, BTLA, AK4, BGN, TGFBI, BMP10, TIPE2, CD27, CDKN1A, TNFSF10, BMP2, SAP30, CCL22, RBPJ, CCL28, LGMN, IL2RG, ALDOC, CSF2RA, CA12, IL1RN, TNFRSF13C, CAV1, TMIGD2, BMPR1A, HLA-DQB2, KDELR3, CSF2RB, BTG1, CD48, CXCL5, FOXO3, CHST3, IFNGR1, IRF7, IL22RA1, CDKN1C, IL13, IL1R2, MT2A, HAVCR2, VEGFA, IL20RA, PLAUR, IL17RD, IRF1, FAM162A, CCL20, LOX, PTGS2, IL9R, IFNB1, S100A4, IFNL3, B2M, HSPA5, TGFBR2, IFNE, CD2, CD70, OAS3, IL2RB, CSF3R, TGFB2, IFNA21, CCL3, MXI1, EPO, IL23R, IL36R, IFNG, CCR10, IL13RA1, MMP7, HS3ST1, NCAN, CCL14, CCN2, IL18BP, IL21, SLC2A5, CCL16, PLAC8, IFNA10, CCR1, ANXA1, IL24, PDK3, PPP1R15A, CCRL2, IL25, IL22RA2, IL10RB, GALK1, KIF5A, ATF3, LXN, ERRFI1, SDC2, HLA-DQA2, GAA, IL33, AHR, PGF, CXCL8, JMJD6, TPD52, IL15, PFKFB3, CCL15, CXCL11, CCR5, HLA-B, IL4I1, TNFAIP3, PHKG1, NFIL3, CXCL1, PAM, RORA, TNFRSF10C, PDK1, GPR146, TNFRSF8, IL2RA, KLF6, HLA-F, CCR3, IL17RC, CD160, TNFSF8, NOCT, BMP5, CCL25, CXCR5, GCK, CCR9, IL1B, GRHPR, EFNA3, TNFRSF9, IL36RN, FOS, TGM2, IL12A, BMPR2, BMPR1B, IL17RE, ISG15, TPBG, SLC2A1, LALBA, CXCR3, INHA, IFNAR2, SERPINE1, ILDR1, NEDD4L, CHST2, IL17F, CX3CL1, CCN1, CCL18, IL7, NAGK, EDN2, TKTL1, HEXA, VIM, CD19, MAP3K1, TNFRSF10B, TIGIT, TIPE3, CCL3L1, P4HA2, HK1, CCL17, NR3C1, NRP1, BMP1, CXCL10, CCL26, TIPARP, SDC3, CP, MAFF, IL15RA, TPST2, CAVIN3, COL5A1, TNFSF13B, CX3CR1, SLC2A3, STBD1, TNFSF15, DCN, ETS1, HLA-DMA, TGFB1, CXCL17, REL, PDCD1, SRPX, BMP2K, TNFAIP1, IL11RA, TNFSF18, IFNGR2, IL6, TNFRSF19, IFNA1, TNFAIP8, NDST1, ILF2, BMP4, PGAM2, CCR8, CD200R1, IFNL1, LAIR1, ICAM1, CDKN1B, BMP6, CXCL14, TNFSF12-TNFSF13, HLA-A, IL17RB, PDCD1LG2, CCL4, IL27, NOX1, TIPE1, FOSL2, TNFRSF11A, GLRX, VHL, LDHA, VLDLR, CXCR4, TGFB3, IL1RAPL1, DPYSL4, HLA-DQA1, CD40, IFNA8, TNFRSF4, NDRG1, IL7R, IL34, HOXB9, IDS, CD200, CCL3L3, CCL27, CCND1, PRDX5, LDHC, KLHL24, CSF3, XCL1, OAS1, IER3, WSB1, ADORA2A, BMP15, MIF, SLC25A1, CCN5, CCL5, SIAH2, IFNK, IL31RA, AIM2, CD226, TNFAIP6, BMP8A, IL22, CCR7, TGFBR3, TNFRSF1B, CCL7, PCK1, BST2, CD80, PTGES, SLC37A4, CCR4, TGFBR1, SULT2B1, IL1RAP, HK2, TNFRSF10D, AMPD3, TGFBRAP1, IL1RAPL2, TNFRSF6B, TBX21, AKAP12, CD40LG, IFNA4, PFKL, HAS1, CD8B, TES, CXCL2, TNFRSF17, PDGFB, IL1A, IL1R1, BNIP3L, ALDOB, CCL2, IFNA7, IFIT2, FBP1, IL4, ICOS, IFNLR1, CD274, CAVIN1, DDIT4, GPC4, IFITM3, LGALS9, ANGPTL4, ICOSLG, PKP1, IL4R, IL10, CTLA4, IL3, ENO3, IL2, IL5RA, GNLY, NDST2, SELP, IL17B, GYS1, HLA-DRB5, EFNA1, CXCL9, MT1E, TGFA, F3, BMP3, PPARG, MX2, IL20RB, IL36A, PGM2, CCL23, IFIT3, IFNA13, CXCL6, ENO2, IL32, ILK, VTCN1, HLA-DQB1, P4HA1, PLAT, GZMA, BTNL2, HMOX1, ILKAP, TNF, KDM3A, IL17RA, IL11, IL37, TPI1, CD86, HACL2, CXCR2, IL18RAP, EGFR, IL21R, LARGE1, PKLR, IFNA14, CD44, CCL21, LAG3, IL17REL, IGFBP1, TNFSF9, ILDR2, PLA2G2D, KLF7, PRKCA, GZMB, BMP8B, ANXA2, CXCL12, TNFRSF12A, HLA-DRA, UGP2, IL38, TAP1, ENO1, CD276, PPFIA4, CCR2, GPC1, CD28, CASP6, GAPDH, MX1, BRS3, IL6R, SLAMF1, B3GALT6, CCL11, CCL1, CSF2, JUN, IL18R1, TNFRSF25, TNFRSF21, TNFRSF10A, CSRP2, HLA-DOA, SDC4, IL36G, TNFRSF13B, IL20, DDX4, IGFBP3, IL27RA, STAT1, TIRAP, MYH9, PYGM, ITGA2, CD58, IL23A, PPARGC1A, HLA-DPA1, CCR6, HLA-DOB, TNFRSF11B, STC1, PNRC1, RRAGD, ALDOA, CXCR6, PLA2G2A, RSAD2, IFNA16, PPP1R3C, GAPDHS, GBE1, TNFSF13, HLA-E, IFNA5, ERO1A, EXT1, IL3RA, STC2, PGK1, GPC3, BHLHE40, IRS2, HHLA2, CITED2, SELENBP1, KIR3DL1, PLIN2, OAS2, IL5, HLA-DPB1, PGM1, DUSP1, ADM, SLC6A6, RETNLB, IL6ST, GPI, IL13RA2, ZNF292, BCL2, PFKP, SCARB1, CXCL13, BCAN, IFNL2, TNFSF4, GCNT2, DDIT3, EPOR, TNFRSF1A, DTNA, CXCL3, HLA-C, IL12RB2, ANKZF1, IL17D, CCL13, BLNK, CCNG2, ATP7A, CD14, ILF3, IFNAR1, IL17C, IL10RA, TNFSF11, HLA-DRB1

Column: Table_2.doc-0-Gene
Caption: Click here for additional data file
Genes (8): CCL19, CXCL11, SPP1, LTA, CLEC5A, TGFB1, CXCL9, ADAM9
